Paper: PMC11128196
Gene lists read by software from the paper's tables and supplementary files (Rummagene). Names were converted to human gene symbols, whatever the organism studied; row order is not kept.

Column: jciinsight-9-172678-s048.xlsx-Phospho_Explorer_Antibody_Array-Unnamed_1; jciinsight-9-172678-s048.xlsx-Phospho_Explorer_Antibody_Array-Unnamed_19
Genes (374): ABL1, ACACA, ACLY, ACTC1, ADD1, AKT1, AKT1S1, AKT2, ALK, APP, AR, ARAF, ARHGAP35, ARRB1, ATF1, ATF2, ATF4, ATM, ATP1A1, ATRIP, AURKA, AURKB, AXL, BAD, BAX, BCAR1, BCL2, BCL2L1, BCL2L11, BCL6, BCR, BID, BIRC5, BLNK, BMX, BRAF, BRCA1, BTK, CAMK1, CAMK2A, CAMK2B, CAMK4, CASP1, CASP2, CASP3, CASP6, CASP8, CASP9, CAT, CAV1, CBL, CCNB1, CCNC, CCND1, CCND2, CCND3, CCNE1, CCNE2, CD19, CD22, CD247, CD28, CD4, CD5, CDC25A, CDC25B, CDC25C, CDC37, CDH5, CDK1, CDK2, CDK5, CDK7, CDKN1A, CDKN1B, CFL1, CHEK1, CHEK2, CHUK, CILK1, CLDN3, CLDN6, CLDN7, CREB1, CRK, CRKL, CSF1R, CSNK1A1, CSNK2B, CTNNB1, CTNND1, CTTN, CXCR4, DAB1, DAXX, DDX5, DNM1, DOK1, DOK2, DUSP1, E2F1, EEF2, EEF2K, EFNB1, EFNB2, EGFR, EIF2AK2, EIF2S1, EIF4B, EIF4E, EIF4EBP1, EIF4G1, ELK1, EP300, EPB41, EPHA2, EPHB1, EPOR, ERBB2, ERBB3, ERBB4, ESR1, EZR, F3, FADD, FAS, FCGR2B, FER, FGFR1, FLNA, FLT1, FLT3, FOS, FOSB, FOXO1, FOXO3, FOXO4, FRS2, FYN, G3BP1, GAB1, GAB2, GABRB1, GAP43, GATA1, GJA1, GRB10, GRIA1, GRIA2, GRIN1, GRIN2A, GRIN2B, GRK1, GRK2, GSK3A, GSK3B, GTF2I, H2AX, H3C1, HCK, HDAC1, HDAC2, HDAC3, HDAC4, HDAC5, HDAC6, HDAC8, HGS, HNF4A, HSF1, HSP90AB1, HSPB1, ICAM1, IFNAR1, IFNGR1, IGF1R, IGF2R, IGFBP3, IKBKB, IKBKG, IL10RA, IL13RA1, IL2RA, IL3RA, IL4R, IL7R, INSR, IRS1, ITGB1, ITGB3, ITGB4, JAK1, JAK2, JUN, JUNB, JUND, KCNA3, KCNB1, KCNIP3, KDR, KIT, KRT18, KRT8, KSR1, LAT, LCK, LCP2, LIMK1, LIPE, LMNA, LYN, MAP2K1, MAP2K2, MAP2K3, MAP2K4, MAP2K6, MAP2K7, MAP3K1, MAP3K5, MAP3K7, MAP3K8, MAPK14, MAPK15, MAPK3, MAPK6, MAPK8, MAPKAPK2, MAPT, MARCKS, MDM2, MDM4, MED1, MEF2A, MEF2C, MEF2D, MERTK, MET, MITF, MKNK1, MTOR, MUC1, MYC, MYL9, NBN, NF2, NFATC3, NFATC4, NFKB1, NFKB2, NFKBIA, NFKBIB, NFKBIE, NOS3, NTRK1, NTRK2, OPRM1, PAK1, PAK2, PAK3, PAK4, PDGFRA, PDGFRB, PDPK1, PEA15, PECAM1, PFKFB2, PGR, PIK3R1, PIKFYVE, PKMYT1, PLA2G4A, PLCB3, PLCG1, PLCG2, PLD1, PLD2, PLK1, PPARG, PPP1CA, PPP1R12A, PPP1R14A, PPP1R1B, PPP2CA, PRKAA1, PRKAB1, PRKACA, PRKAR2B, PRKCA, PRKCB, PRKCD, PRKCE, PRKCQ, PRKCZ, PRKD1, PRKD2, PRKDC, PTEN, PTK2, PTK2B, PTK6, PTPN11, PTPN6, PTPRA, PTPRC, PXN, RAC1, RACGAP1, RAD51, RAD52, RAF1, RAPGEF1, RASGRF1, RB1, RBL2, REL, RELA, RELB, RET, RGS16, RHOA, RPS6, RPS6KA1, RPS6KA4, RPS6KA5, RPS6KB1, RPS6KB2, RRN3, RYR2, SHC1, SMAD1, SMAD2, SMAD3, SMC1A, SNCA, SP1, SRC, SREBF1, SRF, STAM2, STAT1, STAT2, STAT3, STAT4, STAT5A, STAT5B, STAT6, STK11, STK4, STMN1, SYK, SYN1, SYT1, TEK, TGFBR1, TGFBR2, TH, TNK2, TOP2A, TP53, TP63, TP73, TSC2, TYK2, VASP, VAV1, VAV2, VCL, WAS, WASF1, WEE1, XIAP, YWHAQ, YWHAZ, ZAP70
